Source: Rummagene, which extracts columns of genes from supplementary tables. Genes are given as human symbols even where the study used another organism, and not in the table's order.

Genes (28): JPH2, TMEM71, SLC16A5, HOXD3, APOL1, CMTM3, KDM5D, IL12RB2, GIPC2, HRG, C19orf33, GYPC, ADAM28, RDH5, CASP1, APOBEC3C, PLAAT3, HOXD9, SLC4A9, HHLA2, GGT6, HSD17B14, EIF1AY, ZNF233, GCKR, HRH1, CD68, AHNAK2
Column: 12935_2020_Article_1331.nxml--Gene
Caption: A total of 1**4**  Multivariate Cox regression analysis of 8 genes associated with overall survival in papillary renal cell carcinoma patientsCASP1CD68HHLA2HOXD9HOXA10-ASHOXD3TMEM71PLA2G16

Genes (7): CASP1, PLAAT3, HOXD3, HOXD9, HHLA2, TMEM71, CD68
Column: 12935_2020_Article_1331.nxml--ID
Caption: A total of 1**4**  Multivariate Cox regression analysis of 8 genes associated with overall survival in papillary renal cell carcinoma patientsCASP1CD68HHLA2HOXD9HOXA10-ASHOXD3TMEM71PLA2G16

Paper: PMC7291558
